Paper: PMC6286684
Source: Rummagene, which extracts columns of genes from supplementary tables. Genes are given as human symbols even where the study used another organism, and not in the table's order.

Column: SJI-88-e12717.nxml--Target_gene
Caption: Laboratories, Hercules, CA, USA. The primers used in the experiments are listed in Table **1**  Primers used in the real‐time PCRGAPDHReverseISG56ViperinGBP5APOBEC3GAPOBEC3F
Genes (5): APOBEC3F, APOBEC3G, GAPDH, GBP5, IFIT1
